Gene lists read by software from the paper's tables and supplementary files (Rummagene). Names were converted to human gene symbols, whatever the organism studied; row order is not kept.

Genes (8): ATM, BRCA1, BRCA2, CHEK2, FANCA, PALB2, RAD51C, TP53
Column: v1.xml-Table_5-Gene

Genes (17): ATM, BARD1, BLM, BRCA1, BRCA2, BRIP1, CDH1, CHEK2, FANCA, FANCC, NBN, PALB2, PTEN, RAD51C, RAD51D, STK11, TP53
Column: v1.xml-Table_6-Gene

Paper: PMC13665518
